Paper: PMC9822106 (part 2 of 178)
Source: Rummagene, which extracts columns of genes from supplementary tables. Genes are given as human symbols even where the study used another organism, and not in the table's order.

Column: pcbi.1010761.s009.xlsx-Table_S1_Imm_GEMs-rank95
Genes (37): XBP1, UPP1, PDCD1, STX11, AHR, PRKCH, RUNX3, ACP5, PPM1K, PPP1R15B, POU2F2, MAFB, HHEX, TNFAIP3, MT1X, IL10RA, CTCF, VEGFA, AP3M2, TOM1, CALHM6, GPR82, CD7, CD1E, DYSF, TRAF1, SMURF2, ABHD17A, CTSS, APOBEC3C, CA2, MX1, CD36, JUN, PXN, SLC16A3, NFKBIA

Column: pcbi.1010761.s009.xlsx-Table_S1_Imm_GEMs-rank96
Genes (35): SESN3, BTK, HSP90AA1, ABI3, TOB1, CBLB, TSC22D1, ARAP2, TRAF1, KYNU, TUBA1B, ADTRP, LRRN3, ANXA1, DUSP1, KIF2A, RNF130, CDKN2D, PDE3B, SPIB, PSAP, GPBAR1, COXFA4L3, KLHL24, QPCT, MAPKAPK2, FNDC3B, DUSP2, RAB27A, TCF7, ICAM1, TRMT1, AK5, ADAM19, TSPYL2

Column: pcbi.1010761.s009.xlsx-Table_S1_Imm_GEMs-rank97
Genes (35): TRMT10C, TFRC, SYNE2, BACH2, P2RY10, LILRB1, RASA3, SLC9A9, BTLA, NECTIN2, CPA5, RIPOR2, HSP90AA1, CD74, CD244, JUN, TMEM154, LGALS2, MGST2, EGR1, MEF2C, SYK, KRT23, BNIP3L, LGALS1, NUP210, TNF, TPRG1, CAV1, STXBP2, TNFRSF4, MAP3K8, IFI6, DOK3, SAMD3

Column: pcbi.1010761.s009.xlsx-Table_S1_Imm_GEMs-rank98
Genes (35): CPNE7, S100A14, RCSD1, TUBA1C, GNG7, BCAS3, PACSIN1, RPS6KA3, PLAC8, ADGRE2, PRKCH, DDIT4, RNF138, CD163, GPX1, H2AZ1, FABP5, ATF5, CXCR3, CEBPB, PRKCB, TMEM63A, PPIF, AQP3, GNG2, SOCS3, DUSP1, PTPRE, FOSL2, SAMD3, HSP90AA1, CTSD, EIF4E3, CD9, PTTG1

Column: pcbi.1010761.s009.xlsx-Table_S1_Imm_GEMs-rank99
Genes (35): KIAA0319L, FAABTP, PRKCH, CD93, MT2A, MMP14, IL13RA1, NEU1, P2RY8, NCOA1, APOBEC3C, NUP50, CD6, OAS1, MCM5, ZBED2, STK24, SLA, FCGR2B, CTSW, ZC3H8, PLD4, TFRC, C19orf38, SECTM1, IFITM3, CEBPB, CITED2, PTP4A3, SLC25A37, CDKN2D, EREG, MX1, LIMK1, SYNE2

Column: pcbi.1010761.s009.xlsx-Table_S1_Imm_GEMs-rank100
Genes (34): ACSS1, LAYN, LILRB2, IL13RA1, EREG, CAPG, TNFRSF4, ITM2A, PIM2, ACTA2, GNLY, ATP8B4, PRCP, SOX4, RAB31, APOBEC3C, H2AC20, CD2, XCL2, CPPED1, LYN, RGCC, ELMO1, CSF3R, CAMK1, TRPV2, DDIT4, GIMAP7, SAMD9L, LMNA, CXXC5, SPN, TSC22D1, SNX20

Column: pcbi.1010761.s009.xlsx-Endo_GEMs-V1
Genes (24): PROX1, MYL2, SPINK6, CCR4, CCL21, SLC27A2, IVL, TREM2, PCLAF, KRT4, ANGPT2, SMAGP, KIR2DL3, LRRK2, PLAC9, AQP1, CDKN1A, PAGE2, HAS1, MEFV, CLU, MARCO, IFI27, PLXDC1

Column: pcbi.1010761.s009.xlsx-Endo_GEMs-V2
Genes (23): TRAT1, ACTC1, LMNA, SBSN, TFPI, ASGR2, KLK11, KRT86, MCAM, CLDN3, MX1, ACKR1, TSPAN7, KCNE3, MAFF, ACTB, LYZ, EFNA5, HS3ST3B1, CD1E, PAGE2, TK1, SERPINB5

Column: pcbi.1010761.s009.xlsx-Endo_GEMs-V3
Genes (25): IL22, FGFBP1, KRT6C, FGF4, KLK5, CA9, IER3, HSD11B1, ODAPH, FCER2, APLN, SPARC, TNFSF10, STC1, ADAM15, MPEG1, HSPB1, BPIFB1, CXCL13, TYMS, CD7, NUPR1, SLN, PTTG1, RNASE1

Column: pcbi.1010761.s009.xlsx-Endo_GEMs-V4
Genes (27): SH2D1B, LYZ, CFL2, PKIB, ACTA1, FGF4, CXCL13, RARRES2, KRTDAP, CPNE7, SLC8A1, SOD2, FABP5, BIRC5, PDGFB, TLR8, HAL, TGM1, PLVAP, DKK1, CD74, IGFBP5, CEBPD, GIMAP7, GJB2, TYMS, KRT1

Column: pcbi.1010761.s009.xlsx-Endo_GEMs-V5
Genes (25): CYP24A1, THY1, PTTG1, KIR3DL1, ITM2A, NFAM1, SDC1, TIMP1, SERPINH1, IDO1, CLU, RASGRP4, NUSAP1, PMAIP1, CLCA2, ZNF80, RHCG, CPVL, KIR2DL4, MYL1, MGP, BATF, IGFBP3, ENG, SMIM43

Column: pcbi.1010761.s009.xlsx-Endo_GEMs-V6
Genes (22): HBB, MYO7A, INHBA, TSHZ2, CLEC4E, CD2, RBP7, IFITM3, ANXA3, CLDN5, CENPW, COL17A1, ITIH5, DES, SERPINA1, HMOX1, IFIT1, RPS3, HMGB2, KRTDAP, KREMEN2, AHNAK2

Column: pcbi.1010761.s009.xlsx-Endo_GEMs-V7
Genes (26): UBE2C, IFITM3, CLU, IVL, KRT86, IL9R, ICAM1, S100A12, THBS1, SELENOP, CTSV, LTF, LRRC25, EMCN, PTMA, SLC27A3, CD200R1, EPCAM, PLAT, LIM2, CA9, IL36RN, CENPW, FUT8, HAL, DMXL2

Column: pcbi.1010761.s009.xlsx-Endo_GEMs-V8
Genes (24): TMEM170B, PDPN, VWF, SH2D2A, SORT1, HIGD1B, LAMA3, FXYD6, PCNA, KCNMA1, LILRA6, CEMIP2, SBSN, GPR171, ANGPTL2, NFIB, PTHLH, DEFB4A, CXCL11, IL9R, BIRC5, DIPK2B, PHLDA1, DMKN

Column: pcbi.1010761.s009.xlsx-Endo_GEMs-V9
Genes (26): SPARCL1, C2CD4B, KRT78, CD2, CENPF, CYP1B1, FGD4, TM4SF1, RGCC, CD74, TUBB6, MSMB, ADIRF, DEFB4A, ALDH2, IL10, SLC6A14, OVOL1, CYBB, CD27, FASLG, B3GAT1, ZBTB32, LGALS1, KRT80, MX2

Column: pcbi.1010761.s009.xlsx-Endo_GEMs-V10
Genes (29): CXCR6, KRT6C, FST, UCHL1, NFE2, CKS2, FCRL1, CENPM, IFNG, SLN, BIRC5, PKIG, NLRC4, IGF1, TIGIT, GNG11, CXCL14, DUSP16, MS4A6A, EPCAM, SELE, SLC24A4, VIM, IFI44, TNFRSF12A, FLT1, CD28, IL33, F8

Column: pcbi.1010761.s009.xlsx-Endo_GEMs-V11
Genes (28): UBASH3A, CD1A, HP, TKTL1, FGFBP1, FMOD, TMEM100, SCT, CRIP2, RPL7, P4HA2, KLK8, PXDN, PRAM1, VIM, NTS, RGS3, CSTA, XCL2, MAD2L1, SPRR2B, NUSAP1, RAMP3, IFNG, KDM6B, AKR1C2, SNCG, CLNK

Column: pcbi.1010761.s009.xlsx-Endo_GEMs-V12
Genes (23): ADGRF5, CDK1, FAM13C, ITGB4, TIMD4, CD59, IGFBP7, CNTNAP3B, FOLR3, TXNIP, CYP1B1, LAX1, MNDA, PRSS22, MCM7, GPBAR1, GJB2, TF, JAM2, GAS6, OAS2, ABI3, TNFAIP3

Column: pcbi.1010761.s009.xlsx-Endo_GEMs-V13
Genes (27): TFPI, MAD2L1, SERPINB13, SPRR2B, MS4A1, DUSP23, FASLG, IGFBP7, HMGB2, F13A1, SOX4, COL5A2, VSTM1, TMPRSS6, FTH1, IFRD1, PMP22, CLDN3, TMC5, KRT14, TREM2, TNFSF14, TM4SF1, RFLNB, CCNA2, MTMR11, ZNRF1

Column: pcbi.1010761.s009.xlsx-Endo_GEMs-V14
Genes (25): MMP14, SH2D1A, PIM2, KIR2DL4, ZC3H12A, SELP, IL36RN, THBD, S100A11, LAMC2, HTRA1, JUNB, NCOR2, HEPHL1, CXCR6, TOP2A, FGFBP2, INSR, NNMT, C19orf38, FDCSP, CCNB2, TNC, SCGB1A1, TMPRSS11A

Column: pcbi.1010761.s009.xlsx-Endo_GEMs-V15
Genes (25): VWA1, CXCL8, RRM2, SERPINB5, MKI67, SIRPB1, S100A6, LRRC2, LAMA4, TMEM170B, POSTN, THEMIS, CD59, VSIG4, KRT81, C19orf33, PLAUR, SMAD1, ODAPH, CLEC4C, C5AR2, ABI3BP, GPC3, CCR4, IFITM1

Column: pcbi.1010761.s009.xlsx-Endo_GEMs-V16
Genes (27): SERPINB5, KRT78, ID1, CD8A, ISG20, TRIOBP, CCDC170, NLRP12, AHNAK2, S100A12, KLRG1, RGL4, CDKN3, PCED1B, PDLIM3, SERINC2, PDLIM1, TIMD4, TMPRSS6, RNASE2, TSPAN7, MYL2, HELLS, KCNMA1, IVNS1ABP, MTUS1, STMN1

Column: pcbi.1010761.s009.xlsx-Endo_GEMs-V17
Genes (25): SHD, CEACAM5, CXCL6, BTG1, MYL1, C1R, FAM177B, GPR27, UPK1B, CDC20, PADI2, MMRN1, HBA2, GJB2, KCNE3, GNG11, RRM2, IL24, SLC6A6, LY9, LAPTM4A, CD200R1, OAS1, JAKMIP1, EMP1

Column: pcbi.1010761.s009.xlsx-Endo_GEMs-V18
Genes (28): LTF, FASLG, LDB2, ECM1, SLCO2A1, CXCL2, MME, FCGR1A, PPIC, LAMC2, CCNB1, DUSP10, KRT75, TLR2, SERPINB4, PECAM1, SLITRK4, IL11, CDH13, RAMP2, BPIFB1, ISG15, UBE2C, TNNC1, FABP4, SERPINE1, PCED1B, KRT81

Column: pcbi.1010761.s009.xlsx-Endo_GEMs-V19
Genes (24): CITED2, GUCY1A1, LCE3D, KLRC2, CHIT1, ADIRF, VCAN, SIRAL2, MKI67, NTS, DERL3, HSPB1, BTG2, VSIG4, NFAM1, ARL4A, HERC6, PECAM1, MCM5, GPR162, AXL, KLK6, TIMD4, CST3

Column: pcbi.1010761.s009.xlsx-Endo_GEMs-V20
Genes (24): F3, KLRK1, CFP, BTG2, INSIG1, PDCD1, STMN1, GIMAP7, RGCC, CDKN3, DAPK1, ACAT1, IER3, DKK1, GPR146, FAM3D, GPRC5A, PODXL, RAMP2, S100A16, CD28, CSF3R, GPR27, KRT75

Column: pcbi.1010761.s009.xlsx-Endo_GEMs-V21
Genes (23): ACTC1, CLEC12A, ITGA6, BIRC5, STEAP1, TOP2A, KIR2DL4, NCR1, CLDN14, CDK1, FOXP3, KRT6B, HSPG2, LY6K, BEX3, NOTCH4, ZBTB32, C11orf96, P2RY13, C1orf21, THEMIS, SOD2, STX12

Column: pcbi.1010761.s009.xlsx-Endo_GEMs-V22
Genes (25): PDCD1, KRT86, RND1, CALD1, CYYR1, TSPAN1, A2M, IFNG, AURKB, RPS3A, ITGB6, RPL7, RGS18, PCDH12, CDC20, CD1E, RETN, PLIN2, RNASE7, LCE3D, NID1, SERPING1, SERPINE2, DTHD1, PTGES

Column: pcbi.1010761.s009.xlsx-Endo_GEMs-V23
Genes (28): GPC3, ITGAM, CCND2, NR2F2, PRDX1, TESC, CENPM, PIGR, CD81, GZMA, RCAN1, COL6A1, REL, CTSV, FAM25A, PADI2, SMIM43, APLNR, ALDH3B1, FCAR, COL5A1, DSP, CCNB1, PDLIM3, VWA1, MLC1, TM4SF18, IL17A

Column: pcbi.1010761.s009.xlsx-Endo_GEMs-V24
Genes (26): KANK3, IL24, MGST1, TNC, APP, RGS4, ADAMTS6, CCNB2, MAGEH1, NTS, PLK1, LAMB1, NRP1, CD96, SERPINE1, PRSS57, TUBB2B, CD300LF, AGR3, FCN1, SELENOP, GADD45A, AHNAK2, PRXL2A, NLRC4, PRDX1

Column: pcbi.1010761.s009.xlsx-Endo_GEMs-V25
Genes (26): PNP, ACTA1, TSPAN5, ADGRF5, MCM7, CD9, AEBP1, DDIT3, TMEM200A, BIRC5, CSF3R, MFAP4, SMIM22, SERPING1, GPC3, SLAMF6, PLOD2, CKS2, CD163, ESM1, IGFBP4, GZMK, CLEC4A, IL12RB2, PRSS23, CEACAM5

Column: pcbi.1010761.s009.xlsx-Endo_GEMs-V26
Genes (26): SERINC2, SCEL, CPNE7, CD8B, AXL, ATAD2, CLEC14A, AGR2, PDZD4, IFITM10, H4C3, MMRN1, SST, CYP24A1, COL6A2, RELN, CD300E, MGST2, OLIG1, NPDC1, AKR1C1, RBM47, LPL, KRT81, BIRC3, ITIH5

Column: pcbi.1010761.s009.xlsx-Endo_GEMs-V27
Genes (24): LGALS7, TLR8, TFF3, PDLIM4, BICC1, GPA33, TRIB1, GZMM, PXDN, BST1, STAB1, IGFBP6, KIF20B, DOCK5, KIF22, CD9, MEF2C, JAG1, LPL, FTL, RPS3A, MME, CCL2, AMIGO2

Column: pcbi.1010761.s009.xlsx-Endo_GEMs-V28
Genes (26): TMEM45A, G0S2, KCNE4, MUC16, KRT7, SLAMF1, PCNA, NFATC2, LIN7A, ANGPT2, PRSS22, CHI3L2, AKR1C3, PRCP, KLF4, ELK3, PLK1, PATL2, WNT2, AKAP12, CLEC4E, RAB13, ROBO4, SCT, KIF22, USP18

Column: pcbi.1010761.s009.xlsx-Endo_GEMs-V29
Genes (27): KLRD1, LCE3D, SLC24A4, ANXA1, NPDC1, AQP9, ZNF385D, BAMBI, H4C3, EMP2, THBS1, RORA, RBP7, CD36, MARCKSL1, COL10A1, ICOS, CDKN2C, LAYN, KRT16, TNFSF14, NTRK2, PNP, CDC20, CFD, AGR3, KDR

Column: pcbi.1010761.s009.xlsx-Endo_GEMs-V30
Genes (27): CCDC141, EGFL7, CR1, KLK10, MAP1B, C19orf38, OAF, CLDN14, CCR5, EGR1, NPPC, PPIAL4G, MYBL2, CD93, PITX1, KRT6A, FBN2, PXDN, SEMA6A, UCHL1, MYLK, CAV1, TSPAN2, UBE2S, ACP3, BCAM, HACD1

Column: pcbi.1010761.s009.xlsx-Endo_GEMs-V31
Genes (28): CXCL14, GEM, SLC7A7, CD27, CCL21, MASP1, CD247, LBH, MAP4K4, TUBB2A, SPARCL1, EFNA1, INSL3, CKAP2, UPK1B, NFE2, GNG8, FN1, KRT18, SULT2B1, CDCA7, TSPAN1, IGFBP4, CD302, COL15A1, CXCR2, CFH, CYGB

Column: pcbi.1010761.s009.xlsx-Endo_GEMs-V32
Genes (28): SERPINE1, CLEC12A, MATN2, SMPD3, COL4A1, IL1R1, ZNF80, PTN, OAS1, CDA, SDCBP2, XBP1, PGF, SCML4, CPE, BGN, MUC16, UBE2S, MMRN1, CD33, MMP10, LY6K, CD5, LPAR6, RECQL, NUPR1, CCNA2, CD36

Column: pcbi.1010761.s009.xlsx-Endo_GEMs-V33
Genes (27): CXCL1, TBX21, F3, ID3, KPNA2, CHRNA1, SGMS2, APCDD1, ADIRF, TK1, AURKB, RPS3, CPE, ABCD2, TMPRSS11E, CLEC4D, SIRAL2, IFITM3, CD3G, HYAL2, FOS, PAPPA, ALDH1A3, RNASE2, SPHK1, TPPP3, CAVIN1

Column: pcbi.1010761.s009.xlsx-Endo_GEMs-V34
Genes (24): KLRB1, SPRR1B, TACC3, RRAD, MMRN2, CAVIN3, TUBA1C, NLRP12, PRELP, FGL2, CTSC, TMEM255B, CLEC7A, CA2, SELENON, RTN1, MSMB, PLAU, PROK2, SYNM, RND3, DNAJB1, CSF2, CPNE7

Column: pcbi.1010761.s009.xlsx-Endo_GEMs-V35
Genes (28): PTCRA, HEG1, ICOS, ACKR4, FGL2, GJB6, NKG7, GPX1, CCNA2, UACA, SEMA7A, LMNB1, NCOR2, MYLK, THY1, TNFSF10, CD74, KLK5, HES4, MNDA, CXCL2, PRAM1, TM4SF18, MEGF9, PIGR, PDGFB, MDK, ACTA1

Column: pcbi.1010761.s009.xlsx-Endo_GEMs-V36
Genes (26): CD3G, KIR3DL2, IGFBP7, TXNIP, CRCT1, SYTL3, IFIT3, CLEC14A, KIF20B, PCDH12, IGFBP2, PTPRE, CHST13, ITGB4, LACTB, CD1D, CD93, ITGAM, CFAP20, CCL23, IL13RA2, TMPRSS2, SLITRK4, CKAP2, MMP3, LAG3

Column: pcbi.1010761.s009.xlsx-Endo_GEMs-V37
Genes (27): PAEP, FAM25A, LGALS2, TNFRSF12A, LMNB1, TACC3, EMP1, SARDH, OLFML3, CTSS, DYSF, GPR18, PLEKHB1, MRTFB, TXNIP, CD302, IFI27, HAS2, NFAT5, LRRC2, NTS, ADGRG3, ATP8B2, TIFA, MARCKS, KREMEN2, SRPX

Column: pcbi.1010761.s009.xlsx-Endo_GEMs-V38
Genes (25): TXNIP, CCL2, TNC, NRP1, RGS16, TTC16, TIMP3, FOLR3, SUGCT, VNN2, FAIM2, SMIM43, MS4A2, RNF39, FABP4, TTYH3, BGN, OAS3, MCM3, CCR5, VWF, ASPM, CCN1, SPINK6, CYGB

Column: pcbi.1010761.s009.xlsx-Endo_GEMs-V39
Genes (27): GIMAP6, RAI14, CFP, BTLA, MAL, COL10A1, CDC42EP3, PGM2L1, ADGRL4, TXK, LILRA6, IRAK3, IGFBP6, MCM5, TNNT1, LAPTM4A, TNFAIP6, ARHGAP29, LAMC1, TCIM, FANCA, SH2D1A, TOR1AIP2, TNXB, CXCL14, SNCG, TLR8

Column: pcbi.1010761.s009.xlsx-Endo_GEMs-V40
Genes (27): RAB11FIP1, BNIP3L, PYHIN1, ASPM, NAGA, PNP, SCG5, CREM, SAT1, CCND1, CTHRC1, NOSTRIN, JUP, GPA33, BST1, SPRR3, PLPP1, OASL, OSCAR, CPE, BATF, NAMPT, COL4A2, SOX2, RRM2, NECTIN2, CD40LG

Column: pcbi.1010761.s009.xlsx-Endo_GEMs-V41
Genes (25): TIMP3, RAMP3, CRABP1, IL2RB, PLAU, CLEC12A, LDB2, TNFAIP6, PPP1R15B, GZMH, CCDC50, WNT2, IGFBP6, TXN, MPZL2, LST1, SLA2, MATN2, RTN1, GPR15LG, FGF4, SLC38A10, IRF7, FABP5, ARHGAP11B

Column: pcbi.1010761.s009.xlsx-Endo_GEMs-V42
Genes (28): FOS, TCF4, IL17A, APLNR, ACTL8, CCND1, DKK1, H1-2, FCRL3, OAS1, FMOD, FAM13C, ITGA5, COL8A1, SH2D2A, VIM, PDK4, AZGP1, CD300LB, SMC1A, CRIP2, KLF10, DMXL2, CPA3, MXRA5, MPP7, APMAP, GIMAP8

Column: pcbi.1010761.s009.xlsx-Endo_GEMs-V43
Genes (24): COL12A1, GRB10, CSTB, LAX1, ATF3, HELZ2, CST3, EXOG, ZNF80, ZNF385D, LGALS2, CR2, APOD, ATXN3, DCN, NR2F2, KRT4, H2AX, PRDM1, PRAM1, SOCS2, S100A14, SPRR2F, FCN1

Column: pcbi.1010761.s009.xlsx-Endo_GEMs-V44
Genes (27): NRP2, MRGPRF, DUSP6, ZAP70, MS4A6A, MGP, CD38, TUBA1C, CRIM1, PPFIBP1, RASA4, ATP2B1, LAMA3, CKS2, DIRAS3, VCAN, EGLN3, ITGA2, CR2, KRT6B, STK11, WARS1, ADIRF, FAM111A, CYP1B1, NTRK1, AMTN

Column: pcbi.1010761.s009.xlsx-Endo_GEMs-V45
Genes (25): ESAM, ITK, MAP1A, IFI44L, LRRC32, GNG11, MNDA, PERP, DSP, GJB6, FSTL1, KCNE1, NUP107, H2BC5, UBASH3A, C17orf67, ACOT7, SMG6, FMOD, TDO2, TUBA1A, BAG3, ENG, HS3ST3B1, CD36

Column: pcbi.1010761.s009.xlsx-Endo_GEMs-V46
Genes (25): ADGRL4, PLAU, THBS2, SERINC5, MYCT1, TNFAIP6, DTHD1, FAM111A, GAS7, NCR3, CD2, KREMEN2, SPARC, RND1, MCM3, NCOA7, TMEM244, LMCD1, CCNB2, HEY1, CAV2, PLBD1, TTLL4, NFAM1, UBE2C

Column: pcbi.1010761.s009.xlsx-Endo_GEMs-V47
Genes (25): KCNMA1, C19orf33, TGM1, GRN, SCEL, KLF4, TNFAIP2, ADM5, LHFPL6, PIM2, OLIG1, LILRA5, IRAK3, NRGN, KAT6A, TXN, STATH, MYBL2, ADM, ASPN, ADA, FLT4, DUSP1, OAF, IL36G

Column: pcbi.1010761.s009.xlsx-Endo_GEMs-V48
Genes (27): S100A6, TIMP1, HP, SLPI, H1-3, FGFBP1, LSR, C12orf75, GAS6, IGFL2, CD163, RHCG, CLDN10, SARDH, TRIB1, DIRAS3, IL2, SERINC2, FGF7, CD69, IRAK2, FAM43A, TGFBR3, PTPRE, RPL3, TP53I11, COL4A1

Column: pcbi.1010761.s009.xlsx-Endo_GEMs-V49
Genes (27): OPRM1, GPR18, TFF3, CLCA2, IFI6, AP1S2, KCNE3, NFIB, MGST1, DLL4, RB1, C1S, KLK8, CNTNAP3B, EOMES, CYP24A1, NID1, ECM2, THY1, SERPINB7, LST1, BCL2L11, TMPRSS11B, SHC1, ACOT7, CLEC14A, IDO1

Column: pcbi.1010761.s009.xlsx-Endo_GEMs-V50
Genes (27): RASGRP4, PDLIM1, MAFF, ITGB6, WDR76, CLDN7, LGALS3, SERPINB9, CCNB1, FKBP11, ELK3, CD96, CMPK2, MIS18BP1, SPINK6, STAMBPL1, SLAMF1, ACP3, EMCN, ZBTB10, CIMIP2B, TUBA1B, F13A1, LYNX1, PLVAP, GREM1, PMEPA1

Column: pcbi.1010761.s009.xlsx-Endo_GEMs-V51
Genes (25): PERP, TMPRSS6, GRAP, ITGB6, FDCSP, HSPB1, LYVE1, SELP, BFSP2, EFNA1, MARCKSL1, CSRP2, MAP1A, IRF7, AGFG1, CLDN3, CSF2, C2CD4B, IRF4, CD1D, GPX1, KRT6A, BGN, DLL4, HASPIN

Column: pcbi.1010761.s009.xlsx-Endo_GEMs-V52
Genes (26): GPR18, PLK1, LGALS3, IL33, IL6, TSC22D2, MYOM2, PI3, MME, EOMES, COL4A2, RRM2, LAMB3, TLR4, DKK3, SEMA6B, CTTN, LGALS7B, FTL, LGALS1, LAMB1, KCTD12, YBX3, PLXND1, PABPC3, RAB30

Column: pcbi.1010761.s009.xlsx-Endo_GEMs-V53
Genes (26): MX1, GLIPR2, SAMD3, SAP30, PHKG2, FCAR, BLM, LAG3, CSF1, C19orf33, PODXL, TUBB, P4HA2, BTG1, NABP1, SPRR2D, TMPRSS11E, ASGR2, SLC6A6, ZNF267, POU3F1, PRXL2A, PLEKHA1, APP, TMEM40, SOX18

Column: pcbi.1010761.s009.xlsx-Endo_GEMs-V54
Genes (27): CLEC4D, ANKS3, DUSP1, CMPK2, SLC11A1, CST3, ARL4A, FANCB, PLIN2, MGP, GNS, SFRP1, TMPRSS11B, DENND11, TBPL1, PFKFB3, CLEC7A, MEF2C, MAP3K8, P2RY10, CSTB, TUBB2A, SPRR2G, SRPX, VIPR2, MYL1, SMIM22

Column: pcbi.1010761.s009.xlsx-Endo_GEMs-V55
Genes (27): SLC4A7, VNN2, SOCS3, C17orf67, CSRP2, TIE1, KIR2DL4, ANKRD28, CXCL14, RGS18, ZNF467, PCBP3, MYADM, ZNF829, G2E3, TRAT1, PTGS2, ADGRG1, DKK3, SLA2, ROBO4, SOX9, CLMN, FOS, MMP13, CX3CR1, MMS22L

Column: pcbi.1010761.s009.xlsx-Endo_GEMs-V56
Genes (25): EFHC1, TRIB3, TMOD1, EGFL7, GRN, GASK1B, FAXDC2, GLUL, TF, MMP3, RNASE7, COL17A1, CDC42EP3, ACTB, CXXC5, MEF2C, KCNJ2, HPSE, VSTM1, ZBED2, CCN5, CAPG, HEY1, C11orf96, SAMD4A

Column: pcbi.1010761.s009.xlsx-Endo_GEMs-V57
Genes (27): MCAM, MEOX1, CMTM2, MAP3K8, ITM2A, SRRT, NDRG1, TLR2, ACOT4, CLDN14, CALD1, LMNA, FAM167B, MMP2, IL9R, CD55, SIRPB2, F3, YJU2B, RCSD1, MCEMP1, UTS2, CD74, IL6, GREM1, EGFL6, ANKRD35

Column: pcbi.1010761.s009.xlsx-Endo_GEMs-V58
Genes (25): TNFRSF12A, NCOA4, BCAM, DUSP1, CLDN1, GAPDH, CDKN1A, PIEZO2, IL24, GSN, CHN1, HK3, MMP1, NRP2, LAMP3, RGL4, SFRP1, ERN1, TTN, CLCA2, KRT7, ELK4, RPA1, SELENOM, RGS1

Column: pcbi.1010761.s009.xlsx-Endo_GEMs-V59
Genes (26): S100Z, GLIPR2, AKR1C3, SYNE3, ABCD2, EFEMP1, TIPARP, TMEM107, HAS1, CXCR6, JUNB, RAB3D, RHEX, YPEL2, NHERF2, MIDN, MYC, CRYAB, MCTP1, HYAL2, SPOP, STK24, SPRR2A, STC2, CLCA2, CD40LG

Column: pcbi.1010761.s009.xlsx-Endo_GEMs-V60
Genes (26): PPIF, COL15A1, DNAAF2, PELI1, TUBGCP6, FOSB, CLEC4C, SYNPO, RASGRP1, DSG3, RGS16, CST6, GCLM, KLRC4, LGMN, MPEG1, SEMA6A, DSC3, OLFML2A, LTC4S, FRMD3, SLC6A14, OTOA, TWIST2, MALL, ATOSA

Column: pcbi.1010761.s009.xlsx-Endo_GEMs-V61
Genes (29): XBP1, WFDC2, ITGB6, EGFL6, NCOA7, TM4SF18, FHL1, LIMS2, ATP1B3, ZFAT, CTSW, TAGLN, LTA, PTMA, FMOD, PIF1, CADM1, CLEC4G, UBA1, CRY1, INSR, ATP1A3, BCL2L11, SLC20A1, CLIC5, ITGAM, TNFRSF12A, MAN1A1, LAMA4

Column: pcbi.1010761.s009.xlsx-Endo_GEMs-V62
Genes (27): CREB1, ARHGAP29, JAKMIP1, CEPT1, OAF, CDKN2C, TDRD9, SSH1, UGCG, RPA1, MZB1, APOBEC3G, CDKN1A, HSP90AA1, SERPINB13, ITGB4, ACTC1, CDH5, KLF4, LOXL2, LRP3, CCND1, TNFRSF17, TCF4, KRT5, HELLS, CLDN5

Column: pcbi.1010761.s009.xlsx-Endo_GEMs-V63
Genes (27): CCL21, CDK17, CD70, LGALS7, PTPRG, FTH1, CDH11, AKR1C1, ADTRP, KPNA2, LILRB3, TF, CNST, S100A13, APOC1, PTPRB, ACSS1, MT1E, GNG8, B3GNT7, SLC27A3, CLEC4A, BACE2, ENO2, ANXA1, AP1S2, OXNAD1

Column: pcbi.1010761.s009.xlsx-Endo_GEMs-V64
Genes (28): GDF10, NNT, PRCP, CCDC14, BCL2A1, TIE1, DUSP5, CCL5, TMEM158, PFN2, SPRR2E, CKLF, MTUS1, ASAH1, PPFIBP1, CA9, RPL23A, ADTRP, IKZF3, ITM2C, FAM110D, CSF1, GASK1B, STC2, RAB33A, ZDHHC1, FTH1, KLRF1

Column: pcbi.1010761.s009.xlsx-Endo_GEMs-V65
Genes (26): IL6ST, MEFV, ENTPD1, HAS2, ATF3, SAMD4A, S100A6, MPHOSPH9, YBX3, OGFRL1, CTLA4, FSTL1, IL32, PAEP, OMA1, COL11A1, DAB2, TIMP1, NFKBIB, SGK1, THY1, JUNB, TNFRSF13C, GZMH, PFN2, RPS29

Column: pcbi.1010761.s009.xlsx-Endo_GEMs-V66
Genes (28): C5AR1, LGALS1, CNN3, COLEC12, CCSAP, ADCY4, PGF, GZMB, TOX2, NR3C1, CST1, IFIT3, H1-2, IGFBP2, S100A16, ASF1A, SYNE2, SELENOP, ANPEP, ABL2, NLRC3, SNAI2, SCN9A, CYBB, OAS3, FOXP3, GALNT1, KRT7

Column: pcbi.1010761.s009.xlsx-Endo_GEMs-V67
Genes (23): GPX2, C2CD2L, SPRR2G, RGL4, SESN3, FNDC3B, SIRPG, CLCA4, RBP1, KCTD12, SAT1, ARHGEF3, ADTRP, ID3, MXRA8, CAV1, RPS3, GNA13, RBL1, ADAMTS4, TSC22D1, RFWD3, FOSB

Column: pcbi.1010761.s009.xlsx-Endo_GEMs-V68
Genes (26): PCNX4, H4C3, PLBD1, PADI4, MYLIP, S100A4, RCAN2, LOXL2, RAMP2, H2AZ1, VWF, FDCSP, NPPC, MPPE1, ITGA1, DST, MAST4, PIP5K1B, PRSS27, MIS18BP1, CEBPB, AKR1B10, CRCT1, TMEM140, RGS1, AKR1C1

Column: pcbi.1010761.s009.xlsx-Endo_GEMs-V69
Genes (26): RASGRP3, PTPN22, AMTN, COL9A3, NEFL, DCN, CDK13, ZSCAN18, SCG5, CALML3, CFH, SH2B3, HPGD, NT5C3A, YPEL2, CEBPD, FNDC3B, GSTP1, PDCD1, ITGA5, PALMD, PRF1, TFPI, QRICH1, H2AC20, CLDN14

Column: pcbi.1010761.s009.xlsx-Endo_GEMs-V70
Genes (25): SLA2, MT1H, FABP4, GNB4, TFPI, CEP78, TMPRSS11D, GZMA, TLNRD1, TCEAL9, GADD45G, LY96, MZB1, SMC1A, PAGE2, APOL3, KCNE4, DGKE, MGLL, MMS22L, HAS1, COL5A3, LTF, MGST2, BHLHE40

Column: pcbi.1010761.s009.xlsx-Endo_GEMs-V71
Genes (24): TUBB6, TPD52, ADGRL4, WAPL, MYADM, ITGA1, SOX4, C12orf42, IL2, SPTBN1, NR4A2, GFI1, SFN, WNT5A, CYSRT1, CD74, GPR15LG, GSTP1, UBE2S, ST3GAL6, USP18, SLF2, PTAFR, FXYD6

Column: pcbi.1010761.s009.xlsx-Endo_GEMs-V72
Genes (27): S100A13, ZNF142, PTP4A3, MAPRE2, NFKBIA, SYNE2, EPB42, PASK, CD9, TNNC1, CXCL3, PRCP, GAS1, CTSV, TWIST2, LAMC1, ITGB4, UBE2W, MXRA8, SPOP, DDX3Y, FBLN5, SOSTDC1, TP53I11, HSPG2, CD300LB, SLFN12L

Column: pcbi.1010761.s009.xlsx-Endo_GEMs-V73
Genes (26): PLXDC2, WWTR1, TFEC, C1orf54, KLF9, SPRR2D, GSN, JADE2, BGN, F2R, CD7, HSPA1L, PTCRA, C1S, PLCB1, TUBA1B, KLRC1, LGALS3, RGS13, USP7, LRRC32, CA2, TIMP3, RTKN2, CREM, DUSP1

Column: pcbi.1010761.s009.xlsx-Endo_GEMs-V74
Genes (26): SPTBN1, HDAC7, ITGA5, RAB11FIP1, CD163, SAA1, ZNF592, FRMD4B, MYL1, FHL3, FBXO32, ITM2A, SPRR2E, MRC1, EGR1, OPRM1, ACTN1, DEPP1, GREM1, ZNF331, CD6, S100A11, TGM1, ETS2, COL5A2, FAM162B

Column: pcbi.1010761.s009.xlsx-Endo_GEMs-V75
Genes (24): FHL1, PNPLA8, CDC20, CST3, LIPA, GRAP2, RIN2, GALNT1, IL36G, CCL5, RBP7, MDK, DEPP1, ZNF831, SPRR2A, CCDC88A, BICC1, MAP3K11, CREB3L2, MSMB, PTHLH, NFATC2IP, KLF2, TMSB15B

Column: pcbi.1010761.s009.xlsx-Endo_GEMs-V76
Genes (26): TCHP, NUP50, JSRP1, TUBA1B, CMC1, LINS1, GATA3, C1QC, IER5, ACTA1, JUN, LMCD1, MT1X, TNFRSF4, HIPK2, PLXDC2, IL18RAP, RNASE1, CDH11, GNLY, PSAP, KCNE4, TIGIT, SEMA3A, TMTC1, CAVIN2

Column: pcbi.1010761.s009.xlsx-Endo_GEMs-V77
Genes (27): DDX10, DCN, LY96, TMPRSS11D, CCN2, CST3, SNTB2, SUZ12, ACVRL1, SIRAL2, GPR171, TRAF1, LYAR, ZNF100, ARHGAP29, ZBTB20, NREP, KBTBD2, FTL, DNAJB4, PRF1, RGS4, GADD45A, SHTN1, DUSP14, FHL1, NFKBID

Column: pcbi.1010761.s009.xlsx-Endo_GEMs-V78
Genes (25): CXCL6, BTG2, TNRC18, DIPK2B, RTKN2, APOL3, IL6ST, SDR16C5, PTMA, APOD, GCNT1, MAP4K4, MYADM, CST1, SLN, NUDT16, CCNB2, VPREB3, HK3, MYL9, SERPINH1, ADAMTS6, ADIRF, SEMA6B, NUP107

Column: pcbi.1010761.s009.xlsx-Endo_GEMs-V79
Genes (27): TSC22D1, BNIP3, TOB2, NPPC, GAPDH, TPM2, DDX3Y, ITGA1, CDKN3, GGT5, SIGLEC1, SUPT3H, IFI44, ASPHD2, S100A6, SULF1, CALCRL, PIF1, LUM, RHOU, ENG, BANK1, PKIG, CAPN15, OPN3, CLU, MT1E

Column: pcbi.1010761.s009.xlsx-Endo_GEMs-V80
Genes (28): CDH13, TUBB, ISG15, IGFBP4, FXYD7, TSC22D1, LUM, CD200, SMIM5, COL4A1, LAMC1, RAB37, SLC1A7, SNAI1, SERPINB3, CTSC, SRPX, ETV7, SMIM22, ACTC1, ADCY4, ENTPD1, SERPINB7, BCAT1, ICA1, CABIN1, FXYD3, CSF2

Column: pcbi.1010761.s009.xlsx-Endo_GEMs-V81
Genes (24): SIRPB1, DIRAS3, ELN, SELENOM, MZB1, CNN3, RFESD, MICAL3, CA2, MYL9, ALDH2, GZMB, CD14, JUN, ANXA3, DUSP6, HES4, SLC24A1, APOBEC3D, CPD, MRE11, ZNF461, NR1D2, PTMA

Column: pcbi.1010761.s009.xlsx-Endo_GEMs-V82
Genes (28): RELN, EFEMP1, KLRC1, LEPR, KRT14, SNX9, SMIM5, VPS41, ADAMTS5, UPP1, RCOR3, CLNK, CST7, GSTP1, TDO2, CEP128, SERINC2, AP1S2, LAPTM4A, RHOB, TBC1D4, TNFRSF9, SH2D3C, S100A9, PDGFRA, JUNB, MRGPRF, PAGE2

Column: pcbi.1010761.s009.xlsx-Endo_GEMs-V83
Genes (27): USP6, CCL11, TUBA1A, CLSTN1, CHN1, ELF3, FXYD6, HTRA1, PLK1, MMP12, GNG2, GCNT1, MGST1, SYNE2, C1R, TM4SF1, GRAP2, GZMK, ALDH3A1, SIRPA, RIPK2, ADRB2, GPR68, IER2, RGS4, CD22, GBP1

Column: pcbi.1010761.s009.xlsx-Endo_GEMs-V84
Genes (26): CCL4, FSCN1, NAMPT, SFRP2, LIPA, ABL2, TIE1, MFAP2, CALD1, NRG1, NFKBIA, RNF19B, JSRP1, CAVIN1, IGFBP7, ACTA1, TMEM63A, EGFL7, CNN3, CENPB, PGD, SPRR2F, JAM2, FGL2, CCDC141, DSG3

Column: pcbi.1010761.s009.xlsx-Endo_GEMs-V85
Genes (27): ID1, GZMK, IFITM3, MYL2, MASP1, SH2D1A, SMPD3, SOD3, TAOK2, EIF5A2, PLK2, H2AZ1, LYN, ARRDC2, CSF2, CLDN7, FABP4, TDO2, C2CD4B, ZBTB16, CKM, ARHGAP29, TLNRD1, ABHD3, IER2, SFR1, PPM1F

Column: pcbi.1010761.s009.xlsx-Endo_GEMs-V86
Genes (26): PELI1, TMEM156, SYNPO, IGFBP7, CCP110, TNFAIP2, PYHIN1, TPM2, FSCN1, IFITM3, PDPN, TNS2, KCNK5, TMEM200A, COG2, COL6A1, KLRC2, CCL2, PAX5, CEP192, PIDD1, NUPR1, BACE2, ZNF320, CMPK2, CBR4

Column: pcbi.1010761.s009.xlsx-Endo_GEMs-V87
Genes (28): DBF4, MMP14, PTPRE, CTHRC1, MASP1, CPLX1, ACE, EPCAM, NAIF1, CAVIN2, CNR2, PRRX1, ENPEP, CAVIN3, TDRD9, DNASE1L3, TACSTD2, RNF130, COL4A2, BCKDHA, HPGD, TIGIT, TMEM204, CHRNA1, CHI3L2, VIM, RPL7, CEACAM1

Column: pcbi.1010761.s009.xlsx-Endo_GEMs-V88
Genes (24): TLR2, MMRN1, DRC2, SPOPL, ADGRL2, SRPX, DCP2, SERPINB7, MX2, CENPC, PLAC9, FNDC1, CALHM2, MDM4, DYSF, RSAD2, FADS3, ASNSD1, CXCL9, ZNF257, NPC2, CRTAM, S100A8, ID1

Column: pcbi.1010761.s009.xlsx-Endo_GEMs-V89
Genes (27): PI3, PPTC7, ADAM15, CCNB1, KLF10, THBS2, PKHD1L1, CNN3, MX1, TPRG1, NECTIN2, C20orf204, PRCP, CD14, RGS9, CD34, HLX, SLF1, PTHLH, EPS8L1, CLCA4, GIMAP8, KIR3DL2, SLC25A37, FOS, HYCC1, TSHZ2

Column: pcbi.1010761.s009.xlsx-Endo_GEMs-V90
Genes (24): CNN3, CHI3L1, CSF1R, STX12, FAM184A, FPR2, JUN, HSPB1, SOCS2, EPS8, SLC14A1, KRT1, TGFBI, LYVE1, FST, SOSTDC1, TOR4A, APOLD1, MRPL10, RIPK2, GADD45B, KLHL3, ACOT7, EPAS1

Column: pcbi.1010761.s009.xlsx-Endo_GEMs-V91
Genes (24): CITED2, TWIST2, ADM, INSL3, GNG11, FBN1, BDKRB2, BMP2K, PIGR, TBC1D15, ACOT7, ZNF726, SPRY1, SELENOP, NNMT, MXD1, RLN2, KLC1, MAP1A, RAB31, CST3, SLC9B1, DPYSL2, LPCAT4

Column: pcbi.1010761.s009.xlsx-Endo_GEMs-V92
Genes (28): P2RY11, CCNB1, DUSP1, COL8A1, ABCD4, CYSLTR1, H2AC20, XCL1, SERPINB4, LYRM1, PMEPA1, WNT5A, LEF1, UTS2, CCN1, MEGF9, C11orf96, ATF3, RAB11FIP4, BNIP3L, CD59, ACYP2, FBLN5, FGFR1, KLRC4, NRP2, RBL1, APOBEC3D

Column: pcbi.1010761.s009.xlsx-Endo_GEMs-V93
Genes (27): DNAJB4, FADS3, TCOF1, PACSIN1, ECM2, BICC1, LRRC2, HIPK1, ARL4A, GABARAPL1, KLF2, CSTB, CNN3, SPRR1B, ZNF736, MAP3K8, LAYN, CXCR5, ADAMDEC1, FSCN1, STATH, RPS27, UBA1, LAPTM4A, ETV7, TOR1AIP2, ANKFY1

Column: pcbi.1010761.s009.xlsx-Endo_GEMs-V94
Genes (25): MYC, SLPI, EGFL7, KRTDAP, CCN1, TM4SF1, CSGALNACT1, MRTFB, SEMA3A, WDR54, S100A7, OXNAD1, TMEM255B, DPYSL2, AIF1, BICC1, FOS, OPRM1, FXYD7, KLHL3, FGFR1, SOAT1, TMIGD2, KRT6A, NBL1

Column: pcbi.1010761.s009.xlsx-Endo_GEMs-V95
Genes (27): CHST13, TRAT1, CYSRT1, KLRD1, THBS4, CALCRL, NUFIP2, ITGA9, TIMP3, CYBB, KLF2, ARRDC5, BAG3, TSPYL4, IL2RB, LAMA4, SNAPC1, C1R, HEXIM1, CNKSR3, ASB2, CDH5, APH1B, CTHRC1, COL18A1, NCF4, TM4SF1

Column: pcbi.1010761.s009.xlsx-Endo_GEMs-V96
Genes (28): DUSP16, APP, TMEM273, IGFBP4, CLDN10, RTP4, SMIM1, PILRB, GPR146, EHF, MRGPRF, LGALS2, RRM2, GXYLT1, KRT14, PIK3CB, EXOC2, MROH8, EOMES, COL6A1, NHERF2, COL6A2, CAVIN1, STARD3, CR1, SOCS1, ADAM15, NNMT

Column: pcbi.1010761.s009.xlsx-Endo_GEMs-V97
Genes (23): STARD9, COL13A1, NAP1L2, KLK5, BTG1, KLRC2, FOS, LILRA5, KRT81, APOLD1, BBC3, EED, CYBRD1, PDGFRL, OAS2, TDO2, SLC25A37, PALM, MASP1, EDNRB, LTBP4, NPC2, VIM

Column: pcbi.1010761.s009.xlsx-Endo_GEMs-V98
Genes (25): PLK1, CLEC4C, TUBB6, TAS2R14, PLIN2, XPO1, MAPDA, S100A11, COX7A1, LAG3, MPRIP, COL6A3, THSD1, CD55, PXDN, DUSP23, BTLA, CD9, CD247, PRDM1, RHEX, AQP1, TINAGL1, AKR1C2, FHL1

Column: pcbi.1010761.s009.xlsx-Endo_GEMs-V99
Genes (29): RIPOR2, BATF3, RAP1GAP2, SMAD5, SFRP2, RAB31, THAP12, TGM2, FKBP4, NEU1, RPL7, SUPT3H, SARDH, DNAJC16, PSAP, MPEG1, KPNA2, DENND11, RASGRP3, CDK19, FLT1, ENPEP, KRT14, STAMBPL1, CDKN2D, WFDC2, SOX4, CD9, ACTN1

Column: pcbi.1010761.s009.xlsx-Endo_GEMs-V100
Genes (25): DERL3, DUSP1, PPM1K, CXCL2, HERC6, SERPINB3, CDC20, TUBB4B, TM7SF2, DDX3Y, COL6A3, CAMK4, KLK10, PHLDA2, TC2N, CLDN1, RDH11, RPS29, GEM, SAT1, FSTL1, NISCH, CPE, EFNA1, PRSS27

Column: pcbi.1010761.s009.xlsx-Endo_GEMs-V101
Genes (26): MTUS1, TUBB4B, RPS27, OXSR1, SERPING1, ING5, CH25H, CD81, AKAP5, SYMPK, DNASE1L3, TCEAL9, PILRB, SHISA2, CCNB2, TNFSF10, PTPRB, PIEZO2, ZNF683, SPRR3, STAT5A, PTHLH, HASPIN, CLDN4, PTPRN2, DSG3

Column: pcbi.1010761.s009.xlsx-Endo_GEMs-V102
Genes (25): SDC1, CCN5, NEFL, MCM3, UPF3B, ISLR, MBD6, JUN, RAB21, TIMD4, LAYN, FGL2, FN1, AKAP12, ID1, CST1, NCF2, ZBTB49, IGIP, HSPB8, SLCO3A1, PLXND1, DAAM1, RNF144B, BBC3

Column: pcbi.1010761.s009.xlsx-Endo_GEMs-V103
Genes (26): KLK11, IFI6, IL2, MS4A7, LGMN, SLAMF6, MCOLN2, TWIST2, APOL2, CXCL11, CXCR5, PLTP, DNAJB4, TMEM204, MXRA8, APP, IFITM1, RAMP2, RAB13, CD9, ANXA3, GIMAP7, CBX7, PMP22, CSGALNACT1, AKR1C3

Column: pcbi.1010761.s009.xlsx-Endo_GEMs-V104
Genes (24): F2RL3, DAAM1, CPNE8, GNG11, LOXL1, GAS7, RBP1, AKR1C3, C1orf54, AEBP1, CXCL3, SMAGP, IL32, RLF, MME, CRTC1, DCP1A, A2M, ECM1, CENPT, RPL23A, CCR7, SAP30, CTSB

Column: pcbi.1010761.s009.xlsx-Endo_GEMs-V105
Genes (23): TINAGL1, TPM1, TLR4, CYTL1, FAP, TSPAN5, OLFM2, DCAF15, SOCS2, EPAS1, TOGARAM2, IER2, S1PR5, TUBA1C, CALD1, SNX22, NREP, FRMD4A, ZNF230, LMO7, CRIP2, CEP128, TSPAN4

Column: pcbi.1010761.s009.xlsx-Endo_GEMs-V106
Genes (25): MAN1A1, TIE1, ANXA3, SPNS2, ARL4A, FCMR, LUM, RNF157, ACTN1, RNF125, NR2F2, KRT8, UGDH, TIMP1, CD300LF, CNTNAP3B, IFIT1, HYAL2, RGCC, RB1, RGS18, DAB2, COL6A1, SERP2, PGF

Column: pcbi.1010761.s009.xlsx-Endo_GEMs-V107
Genes (24): THY1, IL24, HSPB1, TGFB3, RPS27, ARRDC3, THBD, DLC1, ZNF841, MX1, SELENON, TCEAL9, VWF, TFF3, KRT16, PDLIM3, LMO2, ENG, CREB1, STAT4, CCNA2, TMT1A, TUBB, AMTN

Column: pcbi.1010761.s009.xlsx-Endo_GEMs-V108
Genes (27): CD248, PLK2, HSPG2, CD5, C21orf91, MTRFR, SPHK1, CMIP, TGFBI, IL33R, RGS3, KBTBD2, SMAGP, LMO2, GJA1, RBP1, OPRL1, P2RY8, TESPA1, LYN, LMNA, FPR1, ICAM1, PAQR8, N4BP3, ZNF251, AGO2

Column: pcbi.1010761.s009.xlsx-Endo_GEMs-V109
Genes (24): CDH13, UBXN11, ACOT7, RLN1, BMPR2, IER2, MGP, CST3, SIRPB2, THAP1, IL6, GADD45B, ABHD17A, ECHDC2, PDE7A, MAP1B, PLA2G2A, ISG15, MAFK, CD81, TMEM100, SRGAP2B, ZNF683, SHD

Column: pcbi.1010761.s009.xlsx-Endo_GEMs-V110
Genes (24): C1orf56, ERRFI1, HES1, PCOLCE, NFKBIA, SPARC, CLEC4G, LMCD1, S100A6, ANKRD28, CLEC4C, GNG4, COL1A1, SNAI2, NFKB1, GJA4, CD8A, PCDH17, MAGEE1, ITM2C, ANGPT2, MESP1, SNCA, ACLY

Column: pcbi.1010761.s009.xlsx-Endo_GEMs-V111
Genes (28): DIPK2B, SLAMF7, LRG1, CX3CR1, THEMIS, ITPK1, SAMD3, C20orf204, TSPAN4, ANKRD28, SCT, TIMP3, DUSP5, NMUR1, CPNE7, DNAJB4, NBL1, ID2, IL13RA2, HIVEP2, FMNL3, SERPINB7, TIMP1, MPRIP, PPIF, ADGRF1, PDLIM5, HNMT

Column: pcbi.1010761.s009.xlsx-Endo_GEMs-V112
Genes (26): CD74, EMP1, AKR1B10, CST7, ST6GAL1, PAPPA, DDI2, TOX2, PGLYRP2, PHC2, CD209, CEP85L, ADAM19, ADCY7, MYL9, ADAM12, RBM15, ABL2, AOPEP, FAM76A, FBXL5, CFL2, CD96, ITGB4, DEFB4A, GADD45A

Column: pcbi.1010761.s009.xlsx-Endo_GEMs-V113
Genes (24): ELMO2, ACTG2, ST8SIA4, NTRK2, QTGAL, SMIM43, ITFG1, CDKN3, HTRA1, CTSW, DHX37, TSHZ2, IRF2BPL, TNNC2, NTRK1, PTMA, RASD1, ISG15, PRXL2A, CD83, MGST2, GCA, ITPRID2, SYS1
